Paper: PMC9909419
Gene lists read by software from the paper's tables and supplementary files (Rummagene). Names were converted to human gene symbols, whatever the organism studied; row order is not kept.

Column: Table_3.DOCX-0-9_methods_in_the_CytoHubba_plugin
Caption: SNAP25, SYN1, SYT1, SNCA, GAP43, GRIA1, STXBP1, RAB3A, TH, and CALB1 (Figure 5C and **Supplementary Table 3**)  Click here for additional data file
Genes (30): RAB3A, THY1, PRKAR2B, SYNJ1, SYN1, NREP, TUBB2A, SNAP25, DIRAS2, NEFH, GAP43, DNM1, GRIA1, GCH1, NEFL, BEX1, MAGED1, SLC6A3, SNCA, SULT4A1, TH, RET, YWHAH, ITPR1, DLK1, STXBP1, SYT1, KCNQ2, ENO2, NEFM

Column: Table_3.DOCX-0-9_methods_in_the_CytoHubba_plugin_1
Caption: SNAP25, SYN1, SYT1, SNCA, GAP43, GRIA1, STXBP1, RAB3A, TH, and CALB1 (Figure 5C and **Supplementary Table 3**)  Click here for additional data file
Genes (30): KCNJ6, NEFH, MAGED1, YWHAH, H1-2, TH, DNM1, NSF, TAGLN3, NREP, TUBB2A, RET, STMN2, DIRAS2, SYN1, GAP43, SNCA, ENO2, GABRB1, CADPS, NEFM, SV2A, SYNJ1, ITPR1, GRIA1, NEFL, SNAP25, STXBP1, RAB3A, SYT1

Column: Table_3.DOCX-0-9_methods_in_the_CytoHubba_plugin_2; Table_3.DOCX-0-9_methods_in_the_CytoHubba_plugin_7
Caption: SNAP25, SYN1, SYT1, SNCA, GAP43, GRIA1, STXBP1, RAB3A, TH, and CALB1 (Figure 5C and **Supplementary Table 3**)  Click here for additional data file
Genes (30): ENO2, SLC6A3, SLC12A5, INA, TH, STMN2, ELAVL4, SNAP91, DNM1, RAB3A, KCNQ2, NEFM, SNCA, RPH3A, SYT1, SLC18A2, GRIA1, SYNJ1, SV2A, UCHL1, STXBP1, TAC1, NEFL, CALB1, AMPH, CHL1, GAP43, SYN1, SNAP25, NEFH

Column: Table_3.DOCX-0-9_methods_in_the_CytoHubba_plugin_3; Table_3.DOCX-0-PPIcount
Caption: SNAP25, SYN1, SYT1, SNCA, GAP43, GRIA1, STXBP1, RAB3A, TH, and CALB1 (Figure 5C and **Supplementary Table 3**)  Click here for additional data file
Genes (30): KCNQ2, RAB3A, ENO2, STXBP1, STMN2, TH, SLC12A5, ELAVL4, NEFH, DNM1, KCNJ6, GRIA1, GAP43, SLC18A2, NEFM, SV2A, NEFL, UCHL1, SNCA, TAGLN3, SNAP25, SNAP91, SYNJ1, CALB1, AMPH, SLC6A3, CCK, SYN1, SYT1, TAC1

Column: Table_3.DOCX-0-9_methods_in_the_CytoHubba_plugin_4
Caption: SNAP25, SYN1, SYT1, SNCA, GAP43, GRIA1, STXBP1, RAB3A, TH, and CALB1 (Figure 5C and **Supplementary Table 3**)  Click here for additional data file
Genes (30): NEFH, NEFM, SYN1, DNM1, TAC1, CALB1, SYNJ1, TH, SLC6A3, STXBP1, CCK, KCNQ2, GAP43, NEFL, STMN2, UCHL1, GRIA1, ENO2, CHGB, SV2A, RAB3A, SNAP91, SYT1, SLC18A2, AMPH, SNAP25, ELAVL4, SLC12A5, SYNGR3, SNCA

Column: Table_3.DOCX-0-9_methods_in_the_CytoHubba_plugin_5
Caption: SNAP25, SYN1, SYT1, SNCA, GAP43, GRIA1, STXBP1, RAB3A, TH, and CALB1 (Figure 5C and **Supplementary Table 3**)  Click here for additional data file
Genes (31): STMN2, TH, SV2A, SLC18A2, CALB1, KCNQ2, SNAP25, MCC, SYT1, DNM1, SYNGR3, CHL1, UCHL1, NEFL, TAC1, ACHE, RAB3A, NEFH, SLC6A3, GAP43, AMPH, GRIA1, SNAP91, NEFM, SNCA, SYN1, STXBP1, SYNJ1, ENO2, KCNJ6, PCLO

Column: Table_3.DOCX-0-9_methods_in_the_CytoHubba_plugin_6
Caption: SNAP25, SYN1, SYT1, SNCA, GAP43, GRIA1, STXBP1, RAB3A, TH, and CALB1 (Figure 5C and **Supplementary Table 3**)  Click here for additional data file
Genes (30): NEFH, SLC18A2, SLC6A3, TAGLN3, NEFM, ENO2, SV2A, UCHL1, DNM1, KCNQ2, CCK, SYN1, RAB3A, NEFL, CHGB, SYT1, CALB1, AMPH, ELAVL4, TAC1, TH, SNAP25, SCG2, GRIA1, SLC12A5, SNCA, STXBP1, SNAP91, GAP43, STMN2

Column: Table_3.DOCX-0-9_methods_in_the_CytoHubba_plugin_8
Caption: SNAP25, SYN1, SYT1, SNCA, GAP43, GRIA1, STXBP1, RAB3A, TH, and CALB1 (Figure 5C and **Supplementary Table 3**)  Click here for additional data file
Genes (30): NEFL, GPRASP1, RET, SNCA, DIRAS2, NEFM, SNAP25, TUBB2A, SYN1, GAP43, MAGED1, STXBP1, LRRC49, PNMA8A, PEG10, ENO2, TBC1D9, PRKAR2B, SYNJ1, GCH1, YWHAH, TH, GRIA1, KCNQ2, SYT1, NREP, CHL1, SULT4A1, BEX1, DLK1

Column: Table_4.xlsx-ssGSEA-Supplementary_Table_S4_Correlations_between_marker_hub_genes_and_immune_signatures; Table_4.xlsx-CIBERSORT-Supplementary_Table_S4_Correlations_between_marker_hub_genes_and_immune_cells
Caption: cells had a negative correlation with all of the hub genes (Figure 8C and **Supplementary Table 4**)  Click here for additional data file
Genes (6): GRIA1, GAP43, NEFM, SYT1, SNAP25, NEFL
